Paper: PMC9209659
Source: Rummagene, which extracts columns of genes from supplementary tables. Genes are given as human symbols even where the study used another organism, and not in the table's order.

Column: Table_1.xls-test_cg-Gene
Caption: specific CpG loci mapped 3 genes, and cluster2 specific CpG loci mapped 35 genes (**Supplementary Material 1**)  Subtype-specific CpG sites and the corresponding genes  Click here for additional data file
Genes (36): IRAK3 DLK1 IGF2BP1 MEOX2 SLITRK5 EBF2 SLIT2 SORCS1 DNM3 NTRK3 SALL3 SFRP2 RNF212 NRN1 TMEM106A SORCS3 SLC32A1 EVX2 DYNLT5 KCNIP4 NEFM CDO1 ZDBF2 TWIST1 ZNF154 MTCL3 RBP1 CBLN1 TMEM132C ISL1 ADCYAP1 STXBP6 KCNA3 RSPO2 SLC6A15 ZNF454
